Paper: PMC12738614
Gene lists read by software from the paper's tables and supplementary files (Rummagene). Names were converted to human gene symbols, whatever the organism studied; row order is not kept.

Column: 418_2025_2446_MOESM1_ESM.xlsx-ZG-Unnamed_0
Genes (62): OMD, LUZP2, PLCB1, CTHRC1, TNNT2, DDX11, TMEM131L, B4GALNT3, PHLDA1, ADAMTSL1, PCSK5, COL4A4, LEF1, AMOT, PDE2A, TMEM221, GRIN2C, MOB3B, FAM13C, GREB1, FAM43B, NFATC4, KLHDC8A, WNT4, PTCH1, FRZB, CACNB2, ETNK2, FLRT2, CYP11B2, SHH, ATP10A, CDH11, RSPO3, ETV5, PTGS2, CALN1, WFDC1, ATP1B2, FAM222A, SLC7A1, ERN1, KLF5, CXCR4, TMEM200A, ATP2B3, GPC6, NKD1, NPNT, CA2, UGCG, COL4A5, DAB2, IQGAP2, DSG2, OXR1, PLCL2, SPATA24, SLC12A2, ALDH1A2, PAQR8, SH3BP4

Column: 418_2025_2446_MOESM1_ESM.xlsx-ZF-Unnamed_0
Genes (7): FRMD6, KCNMB4, FADS6, PAQR5, PRSS35, ITGA2, CYP11B1

Column: 418_2025_2446_MOESM1_ESM.xlsx-ZR_h_BAT_m-Unnamed_0
Genes (18): SLC27A2, NUPR1, COQ7, HK2, DDO, APOC1, GJA1, SOD2, MLXIPL, ACO1, PPP1R3B, ACSM3, LRRC39, MARCHF3, NEDD4L, PC, FABP3, PLIN2

Column: 418_2025_2446_MOESM1_ESM.xlsx-medulla-Unnamed_0
Genes (697): SLC6A17, PRLHR, APC2, BTBD8, HCN2, TRPC1, GRIA4, FAM163A, SRCIN1, PACRG, TSPYL4, PLP1, ADM, KSR2, TMEM121, RAB3C, ENO2, CEP120, MFAP3L, PLXNA4, PPP2R2C, SULT4A1, SP4, RAB39B, RAB9B, SOX10, SCN8A, SLC25A27, CKMT1B, KCNMB2, CXXC5, PRKCE, LIN7A, FBXL16, CADM1, NOVA1, CRYBA2, NRXN2, PODXL2, SCRN1, CLIP4, SVOP, CLSTN2, GNAS, DZIP3, GNG3, RAB23, TVP23A, ADGRB3, PPM1L, BRSK1, RASD2, HMGCLL1, HABP4, ACE, AKAP6, DISP2, ASCL1, SAMD11, RPH3A, SGIP1, FAM43A, CNNM1, SPOCK3, NALCN, LRRC24, DBH, LRP12, CEP126, SYT17, NEFM, SLC7A14, ALCAM, RAP1GAP2, SCAMP5, ASIC4, BICDL1, FBXO10, KIAA1549, DPYSL5, GPRASP1, PCLO, FLRT1, CD24, MAP6, CYB561, VAT1L, ST8SIA3, CTNNA2, DRD2, LMTK3, PLCXD3, ISL1, PRKACB, GLS2, MAPK8IP2, ANKRD35, CELF4, ZNF365, JAKMIP3, NAP1L5, TMEM198, ARMC2, KCNH2, PPFIA2, PGAP4, ZFR2, ANK2, CADM3, KCND1, THY1, SPOCK1, TMX4, FAM219A, KCNQ2, TENM3, ECE2, FGF14, ERICH3, JPH4, PCDHB14, TBC1D24, SYP, ZCCHC12, RIMS1, MAP1A, ADGRB1, STMN2, CDK5R2, INSRR, BMERB1, NEURL1, BEGAIN, SYT11, SHC2, GNB3, USP11, MAB21L1, NACAD, CALY, TMOD2, GPRIN1, EML5, SEMA5A, ST8SIA1, SPATA7, RAB3A, HS6ST3, GPRASP2, FBXO41, SLC45A1, OLFM1, NSG1, HK1, C2CD4B, MANEAL, NSG2, SCG5, REEP1, NEFH, SV2A, PPP1R1B, TENM1, WNK2, PGAP1, RSPH9, ST18, PRRT1, UNC5C, PLD3, CRMP1, PLCD4, BICD1, NPTXR, QDPR, CADPS, MLLT11, SOX4, ASL, TMEM145, RAB6B, SPTBN4, NCALD, RAB26, SYT14, GOLGA7B, VWA5B2, ZDBF2, MAP1B, ZNF483, CCDC184, KIF26A, CNRIP1, OCRL, MTMR7, TMEM130, GAL, FOXD3, GNAO1, SDC2, UNC5A, NEFL, SLC4A8, VANGL2, MEIS3, RIMBP2, GRIK3, ATL1, RTL5, SHROOM1, TUBB3, LDOC1, ARHGEF4, CAPN5, GDAP1, SSBP3, ELAVL4, CSPG5, KCNJ12, TMIE, TSPAN7, GCH1, SEZ6L2, TOX3, ARHGEF9, DGKK, LHFPL4, ADGRA1, SALL2, PTPRN, FAM171B, PIGZ, LMTK1, SCAMP1, MYT1, TMEFF2, DNAJC6, NGB, BEX1, KCNIP1, SEMA6C, RIIAD1, NYAP1, KCNN3, TP53BP1, ZCCHC18, TMEM59L, RNF157, CNIH2, PRRT4, VSTM2L, RTL1, PANX2, TTLL7, SLC6A2, GALR1, CHD5, CERS1, PGBD5, GPR176, TPPP3, KIF5C, TCEAL6, PIM2, CHGA, GJD2, SMPD3, MAP2, IGLON5, POMGNT2, PRR36, CASZ1, PDE4DIP, PTPRZ1, SNCB, CNTN1, PLCB4, PCBP3, LNPK, NPY, NEGR1, PROX1, SERP2, DDC, FAM241B, CPLX2, SCGN, KIF5A, NALF1, SOWAHA, ARL6, GATA2, PWWP3B, MAP7, SPTB, LARP6, CHRNA3, PHYHIP, RAB15, SLC31A1, PCSK1N, SDK1, PTPRN2, TTC8, STAC, SSX2IP, CELSR2, SYT1, GSE1, GPR162, SCRT1, SCAPER, PDZD8, RGS7, PCSK2, SLC12A5, ZNF25, ARHGAP36, WASF1, RSPH1, WDR17, NRSN1, CACNA1A, MAGI2, LRRTM3, FAM131A, ARNT2, SLC22A17, CNKSR2, ATP6V1B2, SSTR2, DYNC1I1, LRRC4C, GALNT14, GPR27, ANK3, YPEL4, C14orf132, FHOD3, NRG1, MAPK8IP1, SHISA9, DPYSL3, CELF6, NCAM2, RAMP1, ERBB4, MAB21L2, ARFGEF3, ADCY1, RAB3B, CBARP, GABRG2, RALGDS, CCSER1, EEF1A2, CACNA1B, ATP6V0E2, ATP8A2, SRGAP3, RAC3, FMN2, UNC13A, GSDME, XK, PRUNE2, RGS4, ROBO2, LRRC4B, PAK1, APBB1, COL28A1, PTPRR, BASP1, FSD1, AJM1, RAB37, TRO, PCDH10, SYNGR3, ANKRD13B, DNM1, FRRS1L, RPH3AL, PRR7, SNAP91, ENHO, SLC39A6, BRINP1, TMEM151A, STXBP1, NTRK1, MAP9, GPR155, SCN2A, HAND2, MAT2A, B4GALNT4, CTNND2, DLK1, ASPDH, LGI1, FEZ1, BRSK2, SMAD9, SLC68A1, MYH10, IDS, HRH1, CSRNP3, FAR2, CHGB, AP3B2, KCNAB1, ADD2, NAP1L3, HCRTR1, CLIP3, RAB11FIP4, TUBB2B, PDIA2, PLEKHA6, RADX, PRKAR1B, UNC80, SEZ6L, KANTR, ANKRD37, MTCL1, ALDH1A3, SIDT1, FSTL5, CELF5, TMEM63C, ABAT, SLC4A10, PAQR3, INA, GPR68, SGTB, GABRB3, BDH1, MADD, PARM1, SYNJ1, CEND1, TLN2, ATCAY, CDK5R1, SCN3B, IL11RA, GPR19, FAM221A, FBXW7, B3GNT2, ATP1A1, DBN1, GALNT6, CAMK1D, ELOVL4, NEBL, GARNL3, KRT222, TFAP2B, PNMA2, COXFA4L2, CACNB3, SLC9A7, DZIP1, VGF, PHOX2A, CELF3, NPDC1, LY6H, SYTL4, SYN1, MAGEH1, NUCB2, PDXP, CXXC4, DIRAS2, CHRNB4, L1CAM, PCSK1, RNF112, LRRC10B, NXPE3, EFNB3, MMP24, RTBDN, GAB2, MAP7D2, SLC35G2, ACOT7, SNPH, PER3, LMO1, SLC8A2, DIRAS1, STK32A, NT5DC2, GPR158, ATP1B1, TNR, C1QTNF4, JPH3, CCDC181, CAMK2B, CAMK4, PRIMA1, NAT14, SCG3, SLC18A1, BSN, RIPPLY2, KCNC4, LSAMP, GPR22, DLGAP3, SGSM1, DOC2B, SLC38A11, APLP1, SNAP25, GRM7, AP3M2, GFRA2, TSPYL5, SEMA4F, GDAP1L1, CARTPT, FAM174B, DOCK11, OPRD1, ARHGAP22, LIN7B, ARHGDIG, MYT1L, JAKMIP2, PSD, BDKRB2, PCDH9, ZNF248, GUCY1B1, RAB36, UNC5B, CDK14, SLC18A2, TAGLN3, SLC38A1, RFX3, CCDC40, GCGR, RND2, CCDC136, PNMT, KIAA0408, UNC79, OSBPL6, PCP4, LRRN2, IGSF9B, SLC24A2, TH, TMEM178B, SCG2, BMPR1B, CDH22, SNCA, CELSR3, GRIA2, P4HA2, PCYOX1L, COL7A1, SYN2, OGDHL, LRRTM2, SYT5, SYT4, RUNDC3A, ACHE, LZTS3, FAIM2, MGAT4C, GUCY1A1, CAMK2G, GRID1, RALYL, NYNRIN, RNFT2, SLC25A14, CCSAP, NPTX1, SPIRE2, SLC35D3, DGKB, SAMD14, UCHL1, GRIK5, MDGA1, B3GALT1, INPP4A, CDH18, SLC29A4, KIRREL3, PCDH1, ADGRB2, NUDT11, PAK3, ALDOC, EVA1C, SUSD4, GNAZ, HS3ST2, GNG2, DDX25, DPP6, IL17RD, TREM2, SPP1, GRIK2, SLC36A1, ASPHD1, ABCA2, MAST1, USP27X, ADCYAP1R1, C1QL1, FGF13, NAP1L2, TMEM179, HPCA, REEP2, GATA3, MFAP2, CAMKK1, INSM1, STX1A, WDR54, SERPINI1, TTYH1, TAFA1, TTC21B, BAIAP3, RUSC1, P3H3, SPEG, HID1, MPPED2, TRIM9, RIMS3, SPOCK2, CAMKV, SCN3A, BEX2, RTN1, UBE2QL1, FLRT3, SYT7, NRIP3, MAGEE1, ARHGAP44, CCP110, NMNAT2, MAPRE3, CACNG3, KIF1A, GNAL, IGSF1, NBEA, GNG4, SMIM13, SCN9A, FCHO1, FBXL2, PPP2R2B, ZNF423, B3GAT1, CNTFR, PDZD4, CALM1, CFAP20, CPT1C, PREPL, ACTL6B, CHADL, ICA1L, PIRT, INPP5F, PSIP1, RET, TUBA1A, CDKL2, NOL4L, PHF21B, PLPPR4, STMN1
